Gene lists read by software from the paper's tables and supplementary files (Rummagene). Names were converted to human gene symbols, whatever the organism studied; row order is not kept.

Genes (5): B3GALT5, B4GALT1, GALNT10, GALNT11, GALNT15
Column: 41598_2023_34787_MOESM1_ESM.docx-2-Gene_Name
Caption: Supplementary Information 1

Genes (16): A4GALT, ALG1, B3GALNT1, B3GALT2, B4GALT5, B4GALT6, GALNTL6, NEU3, PIGM, ST3GAL3, ST3GAL5, ST6GAL2, ST6GALNAC2, ST6GALNAC3, ST6GALNAC5, UGT8
Column: 41598_2023_34787_MOESM1_ESM.docx-3-Gene_Name
Caption: Supplementary Information 1

Paper: PMC10185676
